Paper: PMC2001199 (part 2 of 2)
Gene lists read by software from the paper's tables and supplementary files (Rummagene). Names were converted to human gene symbols, whatever the organism studied; row order is not kept.

Column: 1471-2164-8-297-S3.xls-060825_TagsGT2_AllNS_Mapped-Unnamed_7
Caption: samples in a particular set, but not existing in the other sets. Out of **3**  Additional file 3Supplementary Table 3 – Tags expressed in all never smoker libraries. Tags which have a raw count greater than 2 in all 4 never smoker SAGE libraries  Click here for file
Genes (1585): TBL3, VGLL4, DGKB, HADHA, URB1, NT5C3A, KNTC1, MYO5B, ATP5F1D, PGAP6, DPH3, NPTN, NDUFAF3, C1orf35, UXS1, ATXN3, MICU1, TRAK2, PIK3CD, RFX2, QSOX2, SMPD3, DNALI1, RB1CC1, STX7, BEX2, ACBD3, SCYL2, MYO3B, RECQL5, MTHFD1, NIPA2, BABAM1, CCDC74A, STAU1, OBI1, FNTA, SOX4, KBTBD11, DAPP1, PITX1, REEP1, CCDC91, GMNN, CTTN, DYNLRB1, DDX24, FBXO7, UBE2G1, EMC7, HNRNPA3, ADGRE3, TMEM259, HMGB1, CMC2, TRIO, TIMM22, CSNK1D, FANK1, ERCC1, CLCA2, LAMC2, AKR1C3, SLC11A1, QNG1, ETV1, C9orf152, EXOC6B, SORBS2, TAF1C, SLK, TOMM40, BOD1L1, TAGLN, GTF3C2, NME5, UBE2E3, CANX, MPDU1, CARF, NDUFB5, SRF, REPIN1, JDP2, G2E3, PUM2, DTWD1, PRRT1, TCEAL4, CLINT1, G3BP2, ADGRF5, CHST6, PINK1, RPP30, KDM1A, C11orf58, KMT5B, IFNAR2, RPL32, CCDC71, MRPS24, UBE4A, NPRL2, DTX3L, DLG1, ALG13, CCDC88C, THYN1, MALL, DST, SLC13A3, UNC13B, RCHY1, RPL41, PIGQ, BICD2, WDR26, TEC, TRIM41, POMGNT2, PRRC2B, LTV1, WASHC3, AAMDC, LPCAT3, MRPL18, ANKMY2, UBA5, TMEM184C, PSMB5, USP16, SRSF9, PRKD2, ZNF268, FN3KRP, SARNP, LRRC31, DRC8, VMP1, MICA, PAK2, FH, PXN, KRTCAP3, HAX1, PKD2L2, TTLL1, RNASE4, IARS2, FBN2, CRBN, C22orf15, MRPL22, ARMH3, HNRNPDL, TRIM16, KCTD20, RRAGA, ULK2, MAP6, ATP6V1C1, APOBEC3G, TTLL5, ZNF266, STK11IP, CRISP2, SIRT3, HAUS4, EIF1, ZNF688, DHX38, DBNDD2, ELN, TTC4, ALS2, CP, ADCY1, SMC4, LDHA, SERINC1, NR2C2, WBP1L, FSTL1, LUC7L3, MED6, BIRC6, MRPL19, TMEM263, HERC2, ZNF595, EPDR1, PAN3, DOCK1, UBB, NTS, BTG2, CKMT1A, RRP36, DRAM2, RPRD1A, FBXO31, SET, MAPK3, TMPRSS3, MRPL57, ROBO1, ECHDC2, PHF20L1, CFAP97, CHST11, ZNF443, ARFGEF1, CLDN9, CHMP1A, GLT8D1, ANXA7, PRKAR1A, CHMP2B, PHTF1, RBBP7, MLX, HDHD3, CNIH1, VKORC1, CTCF, TERF1, TRAPPC2, MARK3, IGF2BP2, FMO3, KCNS3, YWHAB, CNTD1, ZBTB18, NAIP, PRKRA, IFIT1, ZNF879, MRPL27, NEDD4L, ARHGEF4, SOX30, ING5, PCBP3, ZNF511, METTL5, ARSA, SIN3B, MRPS18A, COQ3, HS3ST1, PARP1, CDKN1B, LAMTOR3, BTBD6, HECTD3, REEP3, XPO6, OGT, SWAP70, COG1, WIPF2, PAK4, POLR3K, CCNL2, CLBA1, SUCLA2, DNAJB14, TMEM62, NRBP2, ASMTL, LYRM4, YWHAZ, TIMM10, C22orf23, SSR3, GNAI1, EGLN1, NOD2, VOPP1, NPAS2, UCKL1, GHITM, BTBD7, CMPK1, COG8, DNAJC15, ZNF146, PAICS, CORO1A, TPT1, CENPT, SDR16C5, SRI, NCOA1, SLC26A11, SLC12A7, C1orf56, MBNL2, CALM3, LEP, ACAT1, CYP4F12, CHCHD7, ATP6V1G1, REV1, MOSPD3, BOLA2, PLEKHA1, PNPLA4, EVPL, TNPO1, HLCS, MTM1, ZBTB45, BDH2, MARCKS, NIT1, ARAF, IFT38, NEURL3, JPT1, DNAJB6, SPART, ST6GALNAC2, USF1, DARS1, MORN1, BLOC1S2, SEC31A, FAM50A, CHD3, HPS5, GPX3, DDX17, GLUD1, MNDA, C1orf87, LRIG3, RRAGB, LAMP2, PITPNB, NOB1, TUBA1A, ULK3, ERBIN, FBXW11, ALKBH3, PDCD11, BCKDHB, ESRP2, HACD4, CIAO1, ARL6IP1, PPP4R2, SLC8A1, EZR, SAMD4A, SIX5, VRK3, SLC23A1, HIPK1, SOX21, DIDO1, SMC3, KERA, CCND3, SH3BGRL2, CLSTN1, FTO, RSBN1L, CDK17, FAM53C, HLA-A, TSSC4, VCF2, B4GALT4, DDR1, HLA-DRA, RPS3, ILF3, SOAT1, COPS7A, C16orf46, ATP11B, PPP2R3C, C11orf68, ELMOD2, GTPBP2, ELK3, CYFIP2, ALAD, PSMD7, PHF10, MTMR14, ZNF273, IKBKB, PRKDC, DNAAF4, NUB1, CALM2, TOLLIP, POLR1H, TTC1, GAS6, DNMT3B, PMPCB, TSHZ1, ELF1, PDIA3, SLC7A7, TCTN2, SH3GLB1, ECI2, RPL21, DHRS7B, CMTM6, MCCC1, NUP85, ARID1B, RAC1, TMCO6, PRPSAP1, ZNF235, CCNY, EOLA2, SLC29A3, UPF2, CELA2A, BTN3A1, ZBTB22, TMEM50B, ICMT, CORO7, GYG1, ELOC, DVL2, BBS1, LRRN3, ZDHHC1, TFPT, OBSL1, F11R, GALNT3, COP1, TUBGCP2, CCND1, ZMYND8, ABCD3, TIMM8B, BBS7, MRPL2, EXT2, CLDN1, ASXL3, DVL3, PRKCSH, HOXA2, FHOD3, CCM2, HEY1, ELMO3, MYO1D, SLC7A2, PANK2, SARM1, MED4, CLASP1, ANKRA2, SMUG1, ARHGAP32, VN1R1, ZNF517, AKAP1, USP24, PREPL, ZDHHC2, IP6K2, CX3CL1, CASP3, TSGA10, SH3GL1, CNOT7, TACC1, NTRK3, NUDT21, STAT1, SREK1, SPA17, SCAF11, CASP2, SNX3, CAPN13, PSMB10, LIPA, SUCLG1, BRD8, PDIA6, ANK3, CMIP, HSD17B11, COA4, SMARCAD1, PTPRG, TNFRSF19, APOD, DISC1, LRFN3, CUL2, SENP5, RANBP1, SEPTIN5, WTAP, RABEPK, CERS6, TAX1BP1, CBR3, CSRP1, MTSS1, GTPBP1, ACSL6, ENTREP1, TPGS1, HNRNPC, XXYLT1, KREMEN1, CNOT3, TGFB1, SUGT1, HDAC2, IL27, UACA, SLC22A23, PER1, SLAIN2, RPS7, ADAM9, AASDHPPT, HMGN4, OMA1, DMRT3, GLE1, IFI27L2, NOP9, LMO2, CH25H, C1QTNF1, XRN1, NUCB2, POLR3F, TXN2, IL13RA1, FOCAD, HDLBP, COL16A1, BCLAF1, PHC1, GDE1, MGLL, ALCAM, HRAS, PPP1R16A, NGLY1, TAS1R1, RPL37, CCDC81, SERPINH1, GLIS3, CDC16, SDC2, SREBF2, STX1A, RNF20, FUCA1, CCDC167, BUD23, LCOR, PHC3, SON, TSPAN9, LRPPRC, LRRC43, H2BC5, NUCKS1, ITPKC, CDC37, FHL1, RDH11, BPIFA1, RNF4, HDGF, STX5, WDR91, KRT4, TRAF5, ANKRD9, SLC49A4, MAP3K19, PGAP1, ATN1, CD74, KNDC1, HNRNPH3, GRIK2, SELENBP1, HPS6, FYCO1, ANXA11, ERGIC1, RNPC3, EIF3I, MRPL46, TOM1, MAP3K11, BCAS3, G6PD, RNF149, NOSIP, AHR, MRPL37, PTPRM, PPP2R5C, PABPC4, GTF2I, RAB10, PSMD11, TXNDC5, PEF1, MAGEB3, ERF, PAPOLA, CFDP1, SLC29A1, POLR2F, DHX9, MYOF, TNFRSF10B, RNF112, XPO1, NUDT14, PSMA4, SCNM1, GNE, PCM1, PAX9, PKIB, PDE6B, ATAD3A, DCHS2, BCCIP, LTB4R2, NBPF1, EYA2, CCNG2, SLC6A14, RNF141, SAMM50, MRPL24, ARIH1, TYW1, NR4A1, DDOST, SDC4, TRMT10C, SFTPA2, PCYT1A, ARF3, SRP68, ZNF169, TM9SF2, CYB5D2, SCCPDH, TET1, TMED2, RCOR3, TRNAU1AP, TMBIM1, ZNF714, PGRMC2, CMYA5, ABCD4, ENO1, KATNA1, NFU1, TBC1D13, FUS, PCCB, CCDC88B, RBM4, NID2, SLC15A3, SF3A3, SPON2, GNG10, CABCOCO1, GCLC, PDXK, GPATCH4, RDX, HID1, HLA-DPA1, SPARCL1, MT3, DNAH11, DGLUCY, SP3, KAT7, SRSF4, IPO11, ZMYM6, DMTN, TXNL1, TRIM68, CKAP4, DLG3, MRPS9, PISD, PGRMC1, ITPR1, IFTAP, TEDC1, RNF146, IQGAP1, EP400, POLR3E, NOP56, PHYH, IL31RA, SFT2D1, TMEM14C, VAPA, DAP3, SCNN1G, RCC1, ZCCHC3, B2M, TMEM183A, KPNA4, MAD2L1BP, HMGN3, RRM1, CAPN2, LPCAT4, NCOA4, HNRNPUL1, BTN2A1, FAM193A, STAG3, CFAP58, MYORG, TTC8, BRF1, SCARA3, TNNI3K, ITPR3, GBP6, CRY2, SPATA18, CYRIB, STK11, RDH14, UBE2V2, MT1F, YWHAE, CAMK2D, CSK, C16orf54, ITM2B, HADHB, GALNT11, WDR33, LRP5, ARL4C, RNF123, SLC1A4, DNER, PARVA, CCDC80, HLA-DPB1, ETF1, PKP4, IRX5, SAE1, NBR1, PROS1, GAR1, BTRC, USP38, TLNRD1, FOXRED1, ILF2, NMRAL1, RHBDL2, TCEA1, CCDC34, SEPTIN1, CMAS, RNF14, ID2, GGA2, CNTF, CD38, NCOR1, MED23, SNRNP27, NFKBIA, RIGI, MAGI1, FOSL2, GPR108, ABHD16B, SDF2L1, UBE3A, ZNHIT2, ADSS2, ENAH, PTDSS1, COL24A1, UBA6, IQSEC1, YME1L1, SNRPF, UQCC2, RANGAP1, SSR2, PRXL2B, DELE1, DNAJB1, SKIC2, CFLAR, CDC42EP2, MED21, HNRNPLL, RO60, NAA35, ZBTB26, SLC40A1, AZI2, PCDH1, ABTB1, CLPP, NDUFB6, SNX2, PLEKHH3, GLRX5, KCNMB2, RAD1, NMRK1, BICRAL, SHISA5, FDFT1, SNCAIP, CACYBP, MAOA, MBD2, HSD17B12, STK33, EEIG1, PPCS, NUF2, NFIL3, ASCC3, WDR44, MAN2B1, CIMAP3, PRAMEF2, NEK7, FOXO4, EIF4G1, TTC7B, ISCA2, SRPRB, SERTAD4, APP, SLC15A2, DDX23, TBC1D15, WWTR1, PRKCA, CRY1, SLC66A2, H1-0, HDAC10, FHIP2B, COL4A2, DCTN2, GADD45A, CEACAM5, MATR3, PODXL, NBEAL1, MRPS28, MTIF3, KRT8, VSIG2, SCRN1, CXCL6, SMYD3, SRRM1, ADGRF1, MYB, MEX3D, IL1R1, RORC, TLK1, GEMIN4, TBL1XR1, ETFA, CTDSPL, PRP4K, PIGB, RHNO1, KHDC1, DLGAP4, VPS35, CHST5, IFNGR1, AQP3, EVA1C, ADA2, TRIM25, RPL37A, ABCC5, CDIPT, EIF4A3, MAFK, INPP5E, RPL35, PKM, SESN1, PTBP1, U2AF1L4, PTPRU, DDX27, GBA1, ZBTB44, TPI1, PRRG4, NET1, PIP4K2B, ACSL5, C15orf40, PLPP2, GADD45GIP1, MAPK15, RYBP, COL7A1, AP1M2, EIF3M, PKD2L1, PPM1A, GOLGA1, BCAM, APPL1, LSM6, IFNGR2, JADE1, TMEM176B, SPAG17, ELP2, FXYD1, PPIL6, BAIAP2L1, UQCRFS1, CEBPD, C1GALT1C1, PALLD, COMMD1, PDE10A, VMO1, EPB41L2, FCGBP, COX16, SNRPB2, SEC23B, PTGER3, POLD2, KIF3B, DNAAF2, EMC8, VPS37C, RPL22, SUN1, SYF2, HNRNPU, BIRC3, TNNT1, EWSR1, FMR1, RBM38, MMUT, KLHL22, TM2D3, SVIL, SUB1, MARK4, ZC3H15, TATDN1, SPCS2, HINT1, LRRIQ1, ELAC1, FARSB, CELF1, OLFML2A, RAD54L, DEK, ADNP, CABIN1, FNDC3B, ADRM1, ERICH3, SGSM2, ZNF564, TBC1D14, LGALS3, CAPG, TP53INP2, CCDC66, CUL4A, NOL11, STOML3, APOC1, RPL36A, TCF7L1, NREP, CCDC33, CHD9, USP34, INTS3, DCAF4, EXOSC7, POMGNT1, RABGGTB, PFDN2, CYP4X1, PMVK, PLAC1, POMT1, LEPROTL1, DCTN3, CLPTM1, PALMD, NPFFR2, VPS54, UBE2D3, ZNF14, DAG1, RNF31, IL20RA, PLA2G15, BEND5, UBE2E1, TPCN1, ELMO2, ARMCX3, NFYB, FAM3C, CNPY2, ACSBG1, INTS9, PCIF1, C9orf78, GFM1, KIF24, MRPL17, MAML2, C5orf22, GALNT18, PSME3IP1, RPL13, ZNF624, TUBGCP6, SLC25A22, RAB11FIP4, DNPH1, RHOBTB1, MPG, DOC2A, RPL29, DVL1, SORBS3, SAV1, TSC22D2, MTMR4, STOM, EXOC7, EIF1AX, TMEM14A, TTC21A, ARNT, KAT5, PTPN18, ZNF101, UBQLN2, ITGB2, LAPTM5, SNRPD1, CYCS, RAP1A, MRPS17, GJB5, DNAJC14, B4GALT3, DOCK5, TAF13, DUSP22, PHF3, MTA1, VDAC1, SELENOS, PTPMT1, LRBA, POR, TGFBI, FXYD3, MGST3, C17orf75, GABARAPL1, DGUOK, TARBP1, RBBP9, AGTPBP1, TMEM147, CPSF4, FNBP4, LMNA, NTN4, RANBP6, PTK2B, ADD3, GNAL, RABEP2, PRORP, IGFBP3, NUDT2, RAB14, FANCD2, GBP1, LIN7C, TMPO, EMC3, TMEM128, ARFGEF3, PRRT3, ACSL3, CAST, COX7A2, AMTN, WWC2, ZC3H7A, RAD50, PAWR, DHTKD1, FAM219B, SH3PXD2A, CLSPN, HABP4, NME1, B4GALT7, S100A11, APOF, PILRB, BTG1, DRG2, ABHD12, TARP, SLC26A4, TOR1AIP1, PA2G4, PITPNA, TRPM8, TSLIG3A, WASHC5, ZNG1A, DCTN4, ORAI2, IRF6, HBA1, NDUFS1, MDH1B, CXCL11, STX16, FBXL2, VPS39, VPS41, PSMF1, DHX16, ERMARD, SLC25A13, YWHAQ, OSBPL9, ANAPC7, NCOA7, COL1A1, SECTM1, GULP1, ETS2, MRPL53, GPAA1, SYNCRIP, NRG2, DIAPH1, A2M, ICA1L, MS4A7, RPL8, NR4A2, ABCC6, FOXP4, RPLP1, DNMT1, H4C15, ABCA4, MRPL16, CYP2C9, CDC123, COXFA4, TOM1L2, GRAMD2B, IKBKG, KLF6, XPA, BIRC5, BTBD1, ANKFY1, MYH9, ZBTB7A, FAM120AOS, FBXO34, GOSR1, SMAD3, STK16, PPA2, CCDC25, POLG, PMM1, SLIT1, ELAPOR1, DROSHA, MBNL1, ATG3, FLYWCH1, DYNC2I1, HSPA1A, CDK11A, RGS12, FMO5, C4A, PPP1R2, PLEKHB1, SEC14L3, MAP1LC3B, TMEM109, RCAN3, ADI1, DDX19B, TRIM47, RPL39, NELFB, GTF3C6, AHDC1, PIGG, ARF6, BBS2, PATZ1, PLCB3, COPG2, ATP5MG, TXNDC12, CTSB, SAMHD1, UBAP2L, KCMF1, KATNBL1, ANKS3, CFAP206, CAMLG, DMXL2, GSTP1, RBMX, DLK2, SPRY1, PES1, RNF121, DESI2, ILKAP, USP43, TOB1, HSD17B13, FADS1, PYHIN1, SLC35G1, CCNQ, ZFAND2B, ZNF232, NUP188, MTURN, SPAG6, TLN1, KBTBD2, TSC2, PAQR3, NDN, GTF2F1, ADPGK, EDC3, TBL1X, BST2, RALB, PEX13, STEAP2, WLS, ZNF148, CFL1, PBXIP1, DPF2, ALG3, DHRS7, EPHX2, FASN, PPM1G, GNAQ, THUMPD1, CD81, STOX1, ECH1, EFNB3, ARHGEF11, ZFP36, VIL1, CDC20, ANAPC2, RPL10, DNAJC6, PPP1R14C, LCK, ZNF444, ATP6V1D, GPRASP2, ZNF638, NUDT5, ZNF525, NGRN, RASIP1, DNAJA2, POLR2C, MOSPD1, HSP90AA1, CDC42, ANKRD35, NFKBIZ, PDLIM4, ZNF260, TBC1D2, CYP2J2, ZNF140, DRP2, AGR2, CBX1, CASP8AP2, CAPN9, ATP1B3, RETREG2, PALM, CDC42EP3, CCDC60, ANKRD42, RBM24, TLE3, MRPS21, SF3A2, KIF9, SRCAP, IRF2BP2, MCMBP, CKAP5, SLC35B2, PTTG1IP, CCP110, HNRNPK, ABI1, TNK1, PPP3CA, AHI1, CTSZ, RABGAP1L, TNFRSF1A, MDH2, OAF, TNKS, PLA2G2D, ZNF207, ZNF222, MYADM, DNAH7, MYDGF, MRPS26, TFE3, UBE2F, SUPT3H, BAG3, GDA, RNMT, ASB1, IDH3G, PPP1R13B, SRSF10, ZNF710, PELO, SAXO6, KIAA1191, CCDC85B, SELENOF, TPM1, CBY1, CACNB3, GOLGA2, PTK7, CTNND1, HLA-DQB2, POLE3, H3-3B, PDXP, DHX15, GRK2, CHST9, CDK9, SLC61A1, ZNF671, BZW1, PSMD13, GTF3C1, ZNF226, CERS5, TSNAX, LRRC61, SUOX, TMEM184B, UBALD2, CSTF2T, SELENON, MOB1B, RPA2, RTN4, SLC39A9, CENPB, CAPRIN1, SERPINF2, SRGAP2, PER3, PDP1, UBL3, RPS2, TTC12, BCAP31, PPIH, USP46, TAF11, WHRN, CYP27A1, OXTR, NUP107, PYM1, ABHD5, PCOLCE, MARVELD2, IFRD1, CCDC93, MINDY3, TUBB4B, TCEAL3, CCDC89, TKFC, ADGB, ABCB8, RTP4, MTX2, SNX6, ARL6, UBE2Q2, FBXO3, MRPS35, SAP30, BTN3A2, LZTR1, PLOD2, RSPH14, LZTS2, PRKCD, HACD2, LRRC23, TAB3, GRWD1, CD96, TUSC1, PRPF19, UBP1, ABCC4, VAMP2, SRSF7, OS9, ATP5MF, CEP41, HNF4G, DDX49, PSMA3, ATF3, RFNG, DDX47, LAMB3, C1QC, TGDS, MYCBP2, PRKG1, MGMT, VAC14, PSMD5, KLHL29, ALYREF, MPZL2, FBL, PURA, LSM12, SRSF3, ATXN10, DDX39A, FAM199X, CENPC, NELL2, PTPRZ1, ENO2, FGFRL1, CES2, PFN2, ZNF23, AP3S2, DNAJA3, EED, TRIM33, ANXA1, GPD1L, TREM1, UBL7, UPK3A, PWWP2B, CTSD, PTAR1, BDP1, WSB2, INO80B, PPME1, UNC93B1, GID8, TNFSF13, TCERG1, RPL23A, TMEM8B, FAM156A, ARHGAP6, ANKRD40, ZMYM3, YIPF5, MMP10, HSPH1, EYA1, CD52, ACOT8, ARHGAP18, F2, STX12, IFNAR1, RNF126, SDK1, ZPBP2, TMEM165, STXBP4, ENSA, ZDHHC20, LAPTM4B, CD164, AAMP, PAK1, EMP2

Column: 1471-2164-8-297-S1.xls-060825_TagsGT2_AllCS_Mapped-Unnamed_7
Caption: tags expressed in all current smokers, we found 227 preferentially expressed tags (Additional file **1**)  Additional file 1Supplementary Table 1 – Tags expressed in all current smoker libraries. Tags which have a raw count of greater than 2 in all 8 current smoker SAGE libraries  Click here for file
Genes (192): GDE1, UBALD2, MED1, LASP1, DNAJC1, SF1, MDH1B, MTAP, SCAMP2, FYRD1, SMNDC1, SPAG8, SLC35A3, SMOC1, FRG1, TRADD, KLHL13, TRAK1, CTNNBIP1, ZDHHC17, EIF5, KIF15, PRDX6, ST3GAL4, RAD17, ABCC3, CYP1B1, CLDN10, ADAM15, RPL27A, MTUS1, CBR1, RPSA, KMT2A, RPN1, MTMR6, SH3RF1, SPATS1, SH3KBP1, ATP2A3, PMS2, NAIP, BTBD7, RIPOR2, LRRC18, CRYL1, PEBP1, TCAP, NDUFAF2, PPM1B, SLC35E1, SEC11A, TNNT1, TLE2, UBE2V2, SUCLG2, ZNF423, NR5A1, UBTD1, PYROXD2, CRYM, EEF2KMT, DNAJA4, IDNK, CCL5, PREP, DBNDD2, PCNP, MECR, VAV3, COG4, CIMAP3, NSFL1C, PDCD6IP, WBP1, CTBP1, PPP1CC, IL15RA, ESRRA, OVCH2, MAFK, CSNK2B, AKIP1, PA2G4, PKD2, FAM174A, ECH1, BPIFB2, ECHS1, DERL3, IDH3B, MRPL41, SDCBP, ZSCAN10, TSPAN1, CCT5, PCYT2, R3HDM4, PTPMT1, C6orf118, GRB2, EHMT1, RCN2, ICAM3, MMUT, IDE, DHX32, RSF1, PLAAT3, IFIT5, B4GALT1, ANP32B, FTH1, AP3S1, KDELR2, ATXN2, EID2, HSD17B4, COPS8, CXCL17, ASPH, CFAP141, MIMS2, VEZF1, VARS1, DROSHA, ASAH1, PDE4A, SLC35B3, NQO1, ZNF678, HLA-DRB1, NBN, DVL3, CLNS1A, CCNB1, EFHB, MESD, TMEM47, LYSMD3, ADCY6, SLC30A9, LDLR, VPS8, ORC3, CFLAR, IFNGR2, CPSF2, AK1, STAU2, PIGH, PYCR2, LAMTOR3, RPP38, AIRIM, CISD1, APOL1, EIF4E3, ID4, ADRA2A, LMAN1, NBEA, SERINC2, AKR7A2, TXNRD1, HNRNPM, IRF3, CHL1, ARL8B, ZCRB1, TUSC2, COQ6, CHMP2B, KLK11, ANXA11, MASP2, CFAP107, STK24, RPS6KC1, BCCIP, MAGED2, PRUNE2, STPG1, BORCS7, RAB18, PSMD1, MMP19, ENPP5, CCPG1, TMED5, KIFAP3, WWP2

Column: 1471-2164-8-297-S7.xls-060820_GenesOverlapped_CVsN_FVs-Unnamed_1
Caption: file 6 and (B) the 152 tags deemed irreversible upon smoking cessation (Additional file **7**)  Additional file 7Supplementary Table 7 – 152 tags with irreversible expression upon smoking cessation. 152 tags which exhibit statistically irreversible gene expression upon smoking cessation  Click here for file
Genes (114): PLEKHA5, G2E3, RAB6A, HMGB1, BACE2, SH3BGRL2, PTBP1, LANCL2, APOBEC3G, EIF4G1, ASAH1, DDX42, RNF123, REV1, SPAG6, CCNG2, IGF2BP2, KMT2A, MARCHF7, NUCKS1, DMRT3, AHDC1, APPL1, ETV1, SLC25A5, NPRL2, ELF1, NMD3, MRPL57, PHF10, ZNF564, COL4A2, PANK4, TBCA, TSC22D2, PTPRG, COG8, RABGGTB, HTR1D, MMP19, RHBDL2, MMP10, BASP1, LAMTOR3, TRPV6, RPL37, M6PR, ZRANB2, SMPD3, RPL35, IFNGR2, TRIM25, HLA-DMB, CCDC81, RPLP1, DDX17, TSGA10, USH2A, MARK4, PLPP1, APEX1, PREP, COPG2, ZNF235, ELP4, KHDC1, BPIFB1, IFT57, TSPAN9, PKD2L1, NEDD4L, PLOD2, NBEA, SDC1, OLFML2A, PML, CLDN1, ZNF207, CAMK2D, EIF5, EMC8, MBNL1, WIZ, PAK1, CACNG4, MUC5AC, CHPT1, HSD17B13, KRT17, CRBN, NID2, ZNF839, G6PD, KRT4, HNRNPA1, PSMA4, ZC3H7A, MARVELD2, AKIP1, STK11IP, LASP1, SCAF11, ZNF254, MAD2L1BP, MORN1, TFDP1, PFDN5, ADGRF5, SH3GLB1, TMEM184C, CLSTN1, CCND1, CCDC85B, PCOLCE

Column: 1471-2164-8-297.nxml--Gene_Symbol
Caption: of the total number of differentially expressed tags between current and never smokers (Figure **3**)  Reversible gene expression upon smoking cessation related to mucus secretion (genes in bold have not been previously associated with smoking)EDIL3TFF3CLDN10BPIL1CXCL6MSMBSBEMCBARA1CABYRSCGB1A1S100A9CAV2CX3CL1
Genes (13): CXCL6, CX3CL1, CLDN10, S100A9, TFF3, MSMB, MICU1, EDIL3, CAV2, SCGB1A1, BPIFB2, MUCL1, CABYR

Column: 1471-2164-8-297-S6.xls-060820_GenesOverlapped_CVsN_CVs-Unnamed_1
Caption: are reversible, i.e., which genes are largely influenced by active smoking. This analysis yielded 1**6**  Additional file 6Supplementary Table 6 – 161 tags with reversible expression upon smoking cessation. 161 tags which exhibit statistically reversible gene expression upon smoking cessation  Click here for file
Genes (115): NQO1, S100A9, RAD50, AKR1C2, SYF2, OVCH2, SMNDC1, NFKBIA, HMGN4, DPYSL2, CYB5R1, COQ6, NLRC5, C4A, CTSW, ZNF672, MRPL50, MRPL48, FTH1, CABYR, KLK11, LYPD2, ADRA2A, CX3CL1, TFF3, RSF1, ADH7, TMEM268, MSRB1, LPCAT3, CEP68, ACTRT2, AKR1B1, PIR, SACK1D, ZDHHC15, TMEM45B, HLA-DRA, MYOM2, TTC9, TMEM45A, ALDH3A1, ELOVL4, SPDEF, SCGB1A1, WSB1, TXNRD1, RARRES1, EDIL3, FUT2, NSMCE4A, ZSCAN10, PXN, ABCA13, LDHA, GSTA2, KDELR2, AKR1B10, CXCL6, AGR2, ALDH1A1, CPSF2, SLC35A3, CEP290, CLIP4, EIF4A1, UCHL1, CBR1, TNFRSF14, IFI30, TALDO1, NPTXR, PPM1F, TRIM4, QRSL1, CCL18, MUCL1, C1QC, PGD, CYP1A1, PRDX1, NRG2, APOC1, CARMIL1, CLDN10, SRXN1, TCTA, CAV2, GCLM, PTPMT1, KPNA3, ATAD3A, CYP1B1, MECR, CD52, EHMT1, GPX2, NT5DC1, BTBD7, MUC5AC, RAB43, HTATIP2, AKR1C3, E2F6, SLC26A4, MICU1, UBA3, DVL3, BPIFB2, TXN, SLC7A11, ENTPD8, STAU2, GSR, MSMB
